Gene lists read by software from the paper's tables and supplementary files (Rummagene). Names were converted to human gene symbols, whatever the organism studied; row order is not kept.

Genes (13): CXCL8, CCL5, IL3, CXCL9, HGF, IL2, IL6, IL4, IL2RA, CSF3, EGF, IL1A, CCL2
Column: fped-10-913586.nxml--Unnamed_0

Paper: PMC9326107
